Paper: PMC12367461
Gene lists read by software from the paper's tables and supplementary files (Rummagene). Names were converted to human gene symbols, whatever the organism studied; row order is not kept.

Column: evcna-6-2-195.nxml-Table_1-pg_106_BMSCs
Genes (32): ALCAM, BMP4, CD14, CXCL16, EGFR, FGF7, GDF15, GH1, HGF, IGFBP1, IGFBP2, IGFBP4, IGFBP6, IL11, IL6, IL9, MIF, PDGFRB, PECAM1, PIGF, PLAUR, SELE, SERPINE1, SPP1, TIMP1, TIMP2, TNFRSF11B, TNFRSF1A, TNFRSF1B, TPO, VCAM1, VEGFA
